Paper: PMC10014933
Gene lists read by software from the paper's tables and supplementary files (Rummagene). Names were converted to human gene symbols, whatever the organism studied; row order is not kept.

Column: 41392_2023_1315_MOESM6_ESM.xlsx-ics_conserved_markers_padj0_05-Unnamed_1
Caption: high expression levels of ribosomal protein-related genes, representing a proliferating cell population (supplementary Table **S5**)  Supplementary Table S5
Genes (880): A4GALT, AADAC, ABCA8, ABHD5, ABI3, ABI3BP, ABL2, ACKR3, ACP5, ACSL1, ACTB, ADA, ADAM33, ADAMTS1, ADAMTS5, ADAMTSL4, ADD3, ADGRG1, ADH1B, ADIRF, ADM, AEBP1, AGTR1, AHCYL1, AIF1, AK3, AKAP12, AKNA, AKR1C1, AKR1C2, AKR1C3, ALDH2, ANGPTL2, ANGPTL4, ANK2, ANPEP, ANTXR1, ANXA2, ANXA4, ANXA5, AP1S2, AP3S1, APOBEC3G, APOD, APOE, APP, AQP3, AQP9, ARC, AREG, ARHGDIB, ARID5B, ARL2, ARL8B, ARPC1B, ARPC3, ASAH1, ASPN, ATF3, ATF5, ATP1B1, ATP5F1E, ATP6V1F, AXL, B2M, B3GNT5, BAG3, BASP1, BATF, BCAT1, BCL2A1, BEX3, BGN, BID, BLVRB, BNIP3, BNIP3L, BSG, C11orf96, C1QA, C1QB, C1QC, C1R, C1S, C1orf162, C1orf21, C1orf54, C3, C5AR1, C7, CALD1, CALHM6, CALU, CAPG, CASP1, CAV1, CAVIN1, CAVIN3, CCDC50, CCDC71L, CCDC80, CCDC88A, CCL18, CCL2, CCL20, CCL22, CCL3, CCL3L1, CCL4, CCL4L2, CCL5, CCL8, CCN1, CCN2, CCN5, CCR1, CCR7, CCRL2, CD14, CD151, CD163, CD1C, CD2, CD248, CD276, CD300E, CD34, CD36, CD3D, CD3E, CD40, CD52, CD59, CD63, CD68, CD69, CD7, CD74, CD81, CD83, CD86, CD8A, CD8B, CD9, CD99, CDC42SE2, CDH11, CDIPT, CDKN1C, CEBPB, CEBPD, CERCAM, CFD, CFH, CFLAR, CFP, CHID1, CHMP1B, CHRDL1, CHST12, CIITA, CILP, CKAP4, CLEC10A, CLEC2D, CLEC3B, CLEC4E, CLEC7A, CLIC1, CLIC4, CLMP, CLU, CMC1, CMTM6, CNN3, COL12A1, COL14A1, COL16A1, COL1A1, COL1A2, COL3A1, COL4A1, COL4A2, COL5A2, COL6A1, COL6A2, COL6A3, COLEC12, COPZ2, COTL1, COX7A1, COXFA4L3, CPE, CPM, CPQ, CPVL, CRABP2, CRIP1, CRISPLD2, CRTAM, CRTAP, CRYAB, CSF1, CSF1R, CSF2, CSF2RA, CSF3R, CST3, CST7, CSTA, CSTB, CTHRC1, CTSB, CTSC, CTSD, CTSF, CTSH, CTSK, CTSL, CTSS, CTSW, CTSZ, CTTN, CXCL12, CXCL14, CXCL16, CXCL2, CXCL3, CXCL8, CXCR4, CYB5A, CYB5R3, CYBB, CYBRD1, CYGB, CYP2S1, CYRIA, DAB2, DAD1, DAPP1, DBI, DCLK1, DCN, DDAH2, DDIT4, DDR2, DLC1, DMXL2, DNAAF1, DNAJB1, DNASE1L3, DPM3, DPT, DPYSL2, DPYSL3, DRAM2, DSEL, DST, DSTN, DUSP6, EBF1, ECM1, ECM2, EDEM1, EEF1A1, EFEMP1, EFEMP2, EGFR, EGR1, EHD1, EHD2, EID1, EIF4A2, ELN, EMP1, EMP2, EMP3, EMX2, ENTPD1, EPHX1, EREG, ERRFI1, ETS2, ETV3, ETV6, F10, F13A1, F3, FABP5, FAM114A1, FBLN1, FBLN2, FBLN5, FBN1, FCER1A, FCER1G, FCGR2A, FCGR2B, FCGRT, FCN1, FERMT2, FGF7, FGFBP2, FGFR1, FHL1, FKBP10, FKBP9, FLT3LG, FN1, FNDC3B, FOLR2, FOSB, FST, FSTL1, FTH1, FTL, FXYD1, G0S2, GABARAP, GADD45B, GAS6, GBP2, GCH1, GEM, GFPT2, GGT5, GINM1, GJA1, GK, GLIPR2, GNA13, GNG11, GNG12, GNG5, GNLY, GPAT3, GPC3, GPNMB, GPR157, GPR183, GPR65, GPRC5A, GPX3, GPX4, GRB2, GRN, GSN, GSTO1, GSTP1, GTF3C1, GZMA, GZMB, GZMH, GZMM, H2AJ, H3-3A, H3-3B, HBEGF, HCFC1R1, HERPUD1, HES1, HINT1, HLA-A, HLA-C, HLA-DMA, HLA-DMB, HLA-DOA, HLA-DPA1, HLA-DPB1, HLA-DQA1, HLA-DQA2, HLA-DQB1, HLA-DRA, HLA-DRB1, HLA-E, HMGA1, HMGB2, HOPX, HSH2D, HSPA1A, HSPB1, HSPB2, HSPB8, HSPG2, HTRA1, HTRA3, ICAM1, ID2, ID3, IDI1, IER3, IFI16, IFI27, IFI27L2, IFI30, IFITM2, IFITM3, IFNGR2, IGF1, IGFBP3, IGFBP4, IGFBP5, IGFBP6, IGFBP7, IL10, IL13RA1, IL15RA, IL1A, IL1B, IL1R1, IL1R2, IL1RN, IL23A, IL32, IL4I1, IL6, IL6ST, IL7R, INSIG1, IRAK3, IRF8, ISLR, ITGAM, ITGAX, ITGB1BP1, ITIH5, ITM2A, ITM2B, JAML, JARID2, JUNB, KCTD12, KDELR1, KDSR, KLF10, KLF4, KLF6, KLF9, KLHL21, KLRB1, KLRC1, KLRC2, KLRD1, KLRF1, KMT2E, KYNU, LAIR2, LAMA2, LAMB2, LAMC1, LAMP1, LAPTM4A, LAPTM5, LARP6, LAT, LDAF1, LDLRAD4, LEPROT, LEPROTL1, LGALS1, LGALS2, LGALS3, LGALS3BP, LGALS9, LGMN, LHFPL6, LILRB2, LILRB4, LIMA1, LIPA, LMO4, LOX, LRP1, LRP10, LRRN4CL, LSP1, LST1, LTB, LTBP3, LTBP4, LTC4S, LUM, LY86, LY96, LYN, LYVE1, LYZ, MACROH2A1, MAFB, MAP1A, MAP1B, MAP2K3, MAP3K20, MAP3K8, MARCKS, MARCKSL1, MARCO, MATK, MCOLN1, MEDAG, MEF2C, MFAP4, MFAP5, MFGE8, MFSD1, MGAT1, MGP, MGST1, MMP14, MMP2, MMP9, MORF4L2, MPP1, MPZL1, MRC1, MRC2, MRFAP1, MS4A4A, MS4A6A, MS4A7, MSR1, MSX1, MT-ND3, MT1A, MT1E, MT1M, MTCH1, MTMR11, MXD1, MXRA8, MYADM, MYC, MYL9, MYOC, NAMPT, NBL1, NCOR2, NDRG1, NDUFA11, NEGR1, NENF, NET1, NFE2L2, NFIA, NFIB, NFIX, NFKB1, NFKBIA, NFKBID, NID1, NINJ1, NKG7, NLRP3, NNMT, NOP53, NOPCHAP1, NOVA1, NPC2, NR4A2, NR4A3, NRP2, NT5E, NTRK2, NUCB1, NUCKS1, NUMB, NUPR1, OAF, OASL, OGFRL1, OGN, OLFML3, OLR1, OMD, OPN3, OTUD1, PABPC1, PAM, PAMR1, PARVA, PARVB, PCBD1, PCDH9, PCOLCE, PCOLCE2, PDGFRA, PDGFRB, PDGFRL, PDK4, PDLIM1, PDLIM2, PEA15, PELI1, PGLS, PGRMC1, PHACTR1, PHLDA2, PHPT1, PI16, PIK3AP1, PILRA, PIM2, PIM3, PKIB, PKIG, PKM, PLA2G2A, PLAAT4, PLAC9, PLAGL1, PLAUR, PLD3, PLEK, PLIN2, PLK2, PLP2, PLPP1, PLPP3, PLS3, PLSCR1, PLSCR4, PLTP, PLXDC2, PMP22, PNRC1, PODN, PPIC, PPIF, PPP1R15A, PPP2R5C, PRDX4, PRELP, PRF1, PROCR, PRR7, PRRX1, PRSS23, PSAP, PTGER4, PTGES, PTGIS, PTGS2, PTMS, PTPN1, PTPRC, PTPRE, PXDC1, PYHIN1, RAB11FIP1, RAB20, RAB31, RAB34, RABAC1, RAC2, RALA, RAMP2, RAPGEF1, RARRES2, RASAL3, RASD1, RASGEF1B, RBM47, RBMS3, RCN1, RCN3, REL, RENBP, REXO2, RGS1, RGS10, RHBDD2, RHOB, RHOBTB3, RILPL2, RIN3, RIPK2, RNASE1, RNASE4, RND3, RNF130, RNF144B, RNF145, RORA, RPL10, RPL10A, RPL13, RPL13A, RPL14, RPL17, RPL23A, RPL27A, RPL28, RPL3, RPL30, RPL31, RPL32, RPL34, RPL36, RPL41, RPL7A, RPL9, RPLP0, RPLP2, RPS12, RPS15A, RPS16, RPS18, RPS19, RPS2, RPS21, RPS25, RPS26, RPS27, RPS27A, RPS28, RPS29, RPS3, RPS6, RPS7, RPSA, RTN4, S100A10, S100A13, S100A16, S100A6, S100A8, S100A9, SAMD3, SARAF, SASH1, SAT1, SCARA5, SCPEP1, SDC2, SEC62, SELENOM, SELENOP, SELL, SEMA3C, SERINC3, SERPINA1, SERPINB1, SERPINB2, SERPINB9, SERPINE1, SERPINF1, SERPING1, SERPINH1, SESTD1, SFRP2, SFRP4, SGCE, SGK1, SH2B3, SH2D2A, SH3BP5, SH3D19, SLA2, SLC11A1, SLC15A3, SLC25A19, SLC25A6, SLC2A6, SLC31A2, SLC39A14, SLC7A11, SLIT3, SMIM14, SMIM19, SMOC2, SNAI2, SNRPD2, SNX10, SNX21, SOCS1, SOD2, SOD3, SOX4, SPARC, SPARCL1, SPI1, SPINT2, SPOCK2, SPON2, SPRY1, SPRY2, SPSB1, SPTBN1, SRGN, SRI, SRPX, SRSF7, SSPN, ST8SIA4, STAB1, STX11, STXBP2, SYNGR2, TAGLN, TAX1BP3, TCEAL9, TCF4, TFPI, TGFBI, TGFBR2, TGFBR3, THAP2, THBS2, THEMIS2, THY1, TIGIT, TIMP1, TIMP2, TIMP3, TMBIM4, TMEM109, TMEM176A, TMEM176B, TMEM59, TMEM98, TMT1A, TNFAIP2, TNFAIP3, TNFAIP6, TNFAIP8, TNFRSF18, TNFRSF1A, TNFRSF25, TNFSF13B, TNFSF4, TNNT3, TNXB, TPM1, TPPP3, TPRA1, TRAF1, TRAT1, TREM1, TRIP10, TSC22D1, TSC22D3, TSHZ2, TSPAN4, TUBA1A, TWIST1, TWIST2, TXN, TYMP, TYMS, TYROBP, UAP1, UGDH, UGP2, USP12, USP53, VASN, VAT1, VCAN, VCL, VEGFA, VEGFD, VIM, VIT, VKORC1, VMO1, VSIG4, WNT11, WTAP, XCL1, XCL2, XG, YBX1, YBX3, ZBTB20, ZEB2, ZFP36, ZFP36L1, ZFP36L2, ZNF165, ZNF503

Column: 41392_2023_1315_MOESM4_ESM.xlsx-Sheet1-Aging-dependent_upregulated_top_50_gene_list_of_APC5
Caption: PLAU and THBD were significantly increased in aged APC5 (Fig. 1e and supplementary Table **S3**)  Supplementary Table S3
Genes (49): ACKR3, ARC, ATP2B1, CCL20, CCL3, CTSL, CXCL1, CXCL2, CXCL3, CXCL8, CYP1B1, DNAJB9, EMP3, FABP3, FOSL1, FST, GNPNAT1, HAS1, HMGA1, IER3, INHBA, LIF, LMCD1, MFAP5, MMP3, MSC, MT2A, NME1, PDLIM4, PHLDA1, PKM, PLAU, PRG4, PTX3, RND3, S100A16, SDC4, SERPINE2, SMS, SNRPD1, SOD2, SPHK1, TGIF1, THBD, TM4SF1, TPM4, UGDH, WTAP, XBP1
